Paper: PMC6402113
Gene lists read by software from the paper's tables and supplementary files (Rummagene). Names were converted to human gene symbols, whatever the organism studied; row order is not kept.

Column: 12881_2019_776_MOESM1_ESM.docx-0-Gene
Caption: blood cell, which is originated from bone marrow hematopoietic stem cells. Blood eosinophilia (> 0.5***1**)  Table S1. Human Blood Eosinophilia-associated Mutated Genes (DOCX 26 kb)
Genes (5): CYBB, DOCK8, PDGFRA, PDGFRB, SLC27A4
